Paper: PMC9133587 (part 2 of 3)
Source: Rummagene, which extracts columns of genes from supplementary tables. Genes are given as human symbols even where the study used another organism, and not in the table's order.

Column: mmc3.xlsx-Sheet1-TABLE_2
Caption: down- or up-regulated in fetal and adult enteroids treated with DBZ (control versus DBZ; **Table S2**)  Table S2. Differential gene expression
Genes (792): TAF4 GLUL UGDH EPB41 TSPAN1 PDIA4 UQCRQ SLC9A1 PHC1 USP3 BRI3 SCD OSTC PXDC1 SQLE C2orf76 SSR1 LMBRD1 LGR4 KCNK5 BPIFB1 FAM114A1 PIK3C2B IQGAP2 VIPR1 MBOAT1 CGN N4BP2L2 STAT6 C19orf53 DLGAP1 MT-ND1 SPATA6L SLC9A4 ERMARD AP1M1 PITX1 DHCR7 MATK HERPUD1 KRT20 ACSS2 FAM3D FOXO3 UQCRB CALR SCAMP2 ARF4 TCN2 MMUT DNAJB9 ZHX2 S100A6 MCU HMGCS1 USP20 PCDH1 SDF2L1 HYAL1 CARHSP1 FER1L6 TAPBPL UBE2J1 FMN1 SGSM3 EPS8L2 AGPAT2 MLPH CCDC38 EBP NT5C3A CLMB ADGRF1 UFM1 PPIB SPTBN1 RAB6B PGLS LPIN1 ZNF564 PEBP1 DNAJC3 PAK1 SUN2 TLE5 KIAA0232 LGALS4 CTDSP1 MAP1LC3B UBA7 PFKL AHCYL2 P2RY2 MGST1 MMP28 SLC6A20 ARF1 AOC1 TSC22D2 PGRMC2 CHST4 MUCL3 DAPK1 ANKRD36B DDI2 ANKHD1 CYP2C9 MGLL IDH1 GSKIP DERA ACER2 MVK ACLY CLPTM1 MUC13 UNC93B1 STRN MYO18A P4HB MPZL2 TSPAN8 BAG5 SELENOS MVD PPM1B RIOK3 BOLA2B CRYZ TAGLN2 TULP1 WDR59 NDUFC2 ADD1 ACBD5 CTNNA1 NIBAN2 AGFG1 ITPK1 LRP5 YPEL2 PPP1CB UBL3 MUC4 TM9SF3 PLXNB2 CYP3A5 POT1 ITM2B NRP1 MUC1 PALB2 FGF19 PCYT1A SLC25A24 RPL9 RAB37 FBXO11 IFT46 POLR1A LPCAT4 SPAG16 TRIM4 MYRF CAPZA2 MYO7B PARD6B IDI1 ME1 NR0B2 SERINC2 AHNAK PTPRH PCSK1N SFN CRYL1 GNE UGT1A1 ERBIN SMPD3 PPP1R1B PSCA ESRP2 ANGPTL1 BRD10 AIMP1 HNF4G TMBIM1 RRBP1 NHLRC3 REXO1 ABCA5 MT-CO2 EGLN1 GALNT3 FAM13A IRF9 EIF2A NUS1 RAB5B GALNT4 PLD1 PIM1 TMED2 MED20 CABP4 TRAPPC8 GFPT1 LDLR SLC37A1 ZBTB7C ACTR3 DDAH2 PLCG2 AHR SP1 UST KCNK1 DOCK4 CCNL1 ATP7B CNOT12 CD164 OSBPL2 VSIG1 CANT1 GOLGB1 EEF2 B4GALT4 SC5D HSPA1B UBN2 STARD10 SLC27A2 RAC1 CLDN3 CREB3L1 RNF212B TNIP1 COL17A1 CD63 FGFBP1 UQCR10 FMC1-LUC7L2 PDXK ARL14 HSP90B1 FARP2 RASL11A SSR2 DHRS7 RPL36A B3GALT5 FRRS1 SEC61G ZNF17 EPS15L1 TXNL4A PLPP1 CPVL MEF2A PRSS8 ERP44 SMPDL3A TLCD2 CTSS BNIP3 HK2 VIL1 LIN37 FNDC3A PRR15 SLC4A4 ANKRD36 RAB25 CYP4F12 RPS20 KHNYN IFI35 TJP1 NMU CLMN NDUFA3 PPM1A PPP4R2 ASS1 INF2 JUP POF1B FLOT1 RAB11FIP4 GOLGA4 MSMB HEBP2 LY6E TSPAN3 MOGS CYTH1 FCGBP CHP1 GNAI1 RCOR1 B3GNT3 PLAG1 MACC1 PLEKHA6 MAPK3 TRAK1 DNM2 PTPRA GPR141 MTMR10 RPL35A RAB43 ACSL3 C9orf72 TIMM9 ALDH18A1 PPARA ANP32A GPX4 EDEM1 SPCS2 FRY RAB1A TOX3 GOLM1 TMED7-TICAM2 ADAM28 CES2 ESRP1 TMEM54 BLNK EML2 LAMTOR4 BSCL2 DNAJB14 PIGC RALGPS1 GBP2 C6orf141 H1-0 CD68 AQP5 TVP23B ONECUT2 AK7 REPS1 FCHO2 ZMYM6 BAG1 ATP1B1 MUC5AC MMAB LDAF1 SPATS2L ZBTB32 H4C11 CSTB LTBR MPC1 EDEM3 PRKCE BHLHE41 VSIG2 CDH1 NUCB2 PTEN DOCK9 MANF SMARCA2 HDAC1 DTX4 CDK13 S100A13 NANS CYP2C19 RAPH1 RPS27 CDK2AP2 ARHGEF38 BCAS1 CYP2C18 ST14 MAPK6 CA9 NSDHL TRNP1 ZYX EIF1 TRIM31 XBP1 NKAIN3 NUMB NBR1 ITM2C DEGS2 RAPGEF5 UBQLN1 TRIM2 CCDC88C SLC39A4 CEACAM6 CLIC1 HAS3 SSR3 UGP2 PARP4 HSD17B7 ACSL1 ATP8B1 PKN2 STN1 GOLGA2 MUC5B CDH17 LRRC7 ATP5MK ASL OR2A5 RPL11 KTN1 RPS12 ISG20 STX5 CLDN4 PRSS12 PTPRF RPS6KA3 TMEM97 ELF3 CTDSPL2 CREB3L2 H3-3A TTC39A CLDN7 MARCKSL1 ADIRF TCN1 TMEM87B SLC35B1 DENND2B SH3GLB2 BCL10 STT3A RPL28 ELF1 BET1 SNX9 ARF5 NQO1 GSTK1 IHH ALOX5 SREBF1 NFKBIZ ARFGAP3 KLK1 CYP2B6 ACTG1 SMIM24 SQSTM1 XDH FRS2 MSMO1 NAPRT GLB1 ERN1 TMBIM6 UNC5B FABP1 HPGD PRR13 TMEM164 LIFR FXYD3 COXFA4L3 SPCS3 BRMS1 RIOK2 DSG2 EDF1 CBFB CORO2A KIF13B RSL24D1 FDPS ZFAT WSB1 TRAFD1 COPG1 SLK TMED1 ITGB4 SIN3A HAUS4 TFF2 MUC3A EFNB1 CYP51A1 C19orf33 CDC42BPB FADS2 IBTK JUND MAL2 RALGPS2 KLF4 GEM LRRC66 PDXDC1 FA2H DCAF6 SP3 FAIM2 CCNQ TRMT5 SRSF5 SLC35D2 AGR2 TM4SF4 PGAP1 TRIQK PNPLA2 KDM2A ARPC1B SEC63 CCDC97 REG4 PPP6C MVP HSD17B2 ZFC3H1 HYOU1 STK39 FNBP1 GCNT3 NHERF1 RPS26 LRCH4 NPNT CBLB REC8 PRRT2 URGCP ELOVL6 LMAN2 UBL4A B4GALT1 RAB3B GOLGA7 TMEM41B MCTS1 PDIA3 NR3C2 GNAQ SLC16A3 CISD2 LIPH FUT2 SLC44A1 DUSP4 IFITM3 ANKRD36C LAD1 NPIPB2 BNIP2 MAN1A2 ZACN SANBR SMIM14 MBOAT2 P4HA1 NIPAL2 CYB561D1 SCP2 NDUFV2 BAIAP2L1 TMEM143 AKR1C3 ADRA2A CLSTN1 CTSD SMIM26 CD24 VCL FGD4 FLNB AP3S1 TNFAIP2 SEC61A1 GTF2B ATP5MF EHBP1L1 CLPP CCDC68 TFF3 SCFD1 ATP1A4 CAPN2 ATP2B4 MAPRE3 TNNT1 LYZ MRPL53 AK4 FASN MICAL2 ANKFN1 RPL34 PLCD3 CAB39 ARSD TRIOBP UBE2Q1 BICDL1 EFCAB14 RPLP1 CANX ABHD2 ANO8 VSTM2L PPP1R7 SLC44A2 KLF2 RPS29 RPN1 TTC22 STARD4 DPYSL2 SDCBP2 CCNG2 SGK2 ALDH3B1 ERN2 TPP2 CXADR UPK1B MTTP DMTN BROX ZFP30 PRR15L DSTN LASP1 RPS21 ADAP1 SLC33A1 KLF5 TEP1 ZNF18 ALDH1A1 AZGP1 LPIN2 PLEKHA1 TP53I11 AKR7A2 DIAPH1 TRIM8 SDC1 SPNS2 SND1 YY1AP1 API5 LMO4 ARHGAP5 CP PCSK9 ERAP1 RIDA HSD17B4 ATP2A3 HID1 CEACAM5 RETREG1 RPS24 SPINK5 FDFT1 TRPM4 TJAP1 CMPK1 ANXA10 TCF25 HSPA5 ALDOA MYO15B FAM3B GALNT12 VILL ZNF165 IGFBP5 CHMP2B CPQ MICU1 CYSTM1 NHSL3 CAPN9 ERBB3 GCOM1 MOSPD2 SEMA4G CEACAM1 SACK1E PCYT2 WDR1 TJP3 KSR1 NDRG1 PLS3 RBM47 CD9 RHOU DHCR24 WASL INSIG1 RPN2 LSS PGK1 EXOC6B RAB8B HGD ZNF185 ARPC5 WASF2 ELF2 SDHD GALE CALCOCO2 RBM3 AMT CCNDBP1 HSD17B11 S100A14 TMEM53 PRXL2A CAPN5 MUC17 SYT5 FTL NT5C2 ATP6V0A4 SRP9 PDIA6 ERGIC1 ALG2 ADD3 COPS2 SEMA3B ABHD17C TRAPPC12 ATF3 AGR3 PPFIBP2 SNRNP35 ZNF362 SLC45A4 IL1RN ALDOC AKR1B10 CAMK2D HMGCL CMBL F2RL1 BRD1 SCNN1A ADNP ANXA11 PLS1 TFF1 EMD ADH1C GABARAPL2 SDR16C5 TMEM154 RASL10B SH3BP1 RAB27B H3-7 ACAT2 CLINT1 VAPA SEC11C LMAN1 PLAC8 KLF6 HMGCR MUC20 CAPN8 LARP1B GEN1 FPGT-TNNI3K STT3B

Column: mmc3.xlsx-Sheet1-Unnamed_5
Caption: down- or up-regulated in fetal and adult enteroids treated with DBZ (control versus DBZ; **Table S2**)  Table S2. Differential gene expression
Genes (917): DHRS7 DUS1L KDELR2 RPN2 REEP6 NAP1L4 ATP5MC2 STMN1 HSD17B4 PTPN23 SELENOK LGALS4 MT-ND2 ANAPC15 OMA1 KLHL2 KRCC1 ATP6V1E1 CIB2 HSPA1B GCOM1 PLCD1 RBL1 PACS1 NSUN3 TMEM123 ASS1 PRSS12 CSTB ICOSLG TBC1D5 AK5 TMEM50A TJP2 ATP1B1 TMBIM6 SRRM1 MT-ND1 MGAT5 KIAA0513 HNRNPAB BRME1 PRCC TK1 MTMR8 FXYD3 HADH RPA1 ZNF836 B3GNT3 OTULIN DHCR24 PSMF1 TRMT112 HYCC1 SACK1E HLA-E DDX39A GTF2F1 FTL TMEM171 GPATCH11 PLA2R1 CDK1 TSPAN3 VSIG1 VTI1B POR YIPF3 RPL17 KEAP1 CACYBP CEBPZ HNRNPM RBPJ PEBP1 EMC6 IMPDH2 DERL1 MLXIP MYL6 SGK1 TMEM53 CLDN3 NONO CRBN CASTOR1 SPIN4 TLE5 ARV1 SERINC2 DDOST SMIM24 TMCO1 NPAS2 CFAP74 RPS20 CAMK2D LASP1 SFXN5 H4C11 B2M TIGD6 COX7C NOL7 PGD MUC6 NUCKS1 HSP90B1 UQCRC2 CANX BHLHE41 NUCB1 CP TKFC H3-3A METTL18 IFI44 PTGR2 HPGD CWC22 DNAJC1 RAB25 H1-4 ZNF250 STK17B LRRC66 TM4SF4 LRP4 ZWILCH RALGAPA2 AP3S1 GCNT1 CDC42SE2 LSM3 YIF1A MT-CO3 SAP18 MUC5B KRT20 PARP1 CPM NHERF1 TRAPPC2L BOLA1 ALDOC TAGLN2 XRCC6 GBE1 H1-5 JOSD2 ADH1C XIAP GLOD4 TINF2 PARP4 C3orf62 SDR16C5 EFCAB5 JUND EEF1B2 WDR54 ZNF229 H2AC12 PRSS16 IDI1 MT-ND5 ZNF420 FTH1 CUX1 MCM3 STYXL1 SGSM3 NAT2 SRSF3 RPL36 COPS3 NR0B2 PDIA6 ACSM2A LOC102724594 TFF3 BCL2L15 THAP5 VSTM2L STX7 ERP44 ATF3 CNBP TNFSF13B NDUFS4 BLVRB TAF6 MRPL20 LAD1 GPI NMI MCEE SLC5A1 LGALS9C ANKRD36 RPS9 IK SORD ASH2L COG6 PNPLA3 AKR1B10 PDIA3 ERGIC3 GAL3ST1 ITSN2 GDPD3 SUMO2 APPL2 INSIG1 FKBP11 ANKRD36C USPL1 CFH ACBD5 PLPP3 HID1 MVD GTF2A2 HNF1B SRD5A3 RPL3 ANAPC11 COXFA4L3 MVP LMBRD1 SEL1L3 RAB2A APPL1 H1-2 AK4 LNPK SVBP PCSK9 JPT2 ISCA2 NOXO1 SERPINB4 XBP1 ACER2 PPP1R1B STK39 ABR PRKACA ABHD3 FOXP4 ASL PET100 NDUFA5 ELAPOR1 SNW1 PDX1 H2BC17 HMGN2 VDAC3 COX6C UQCRB HSPE1 GRAMD2B GALE CHIC2 HNRNPA2B1 GATA6 GEN1 RPS11 AGR2 SRSF6 ARRDC3 RPP21 KIF21A CXXC1 HINT1 H2AC17 CEACAM1 MORF4L1 CENPS-CORT RPL27 RPL7A RNF8 HMGCS2 RPS3 PSMA3 CYP2C18 MAPK3 LSR CRELD2 DPYSL2 RPS6 ABHD17C SYT17 ASCL2 SLC9A3 ECT2 ZFP62 FDFT1 MAPK9 SHOC2 GAPDH TMED10 DLL4 E4F1 EBAG9 BMI1 PLA2G4F CAPN5 SP5 COX7B FA2H FILIP1L CD24 COX4I1 H2AC20 ALDOB HHLA2 FASN PDK1 ZNF584 UBB NME7 MAP2K6 BRD2 CYP2C9 BTF3 DEK CA9 NSDHL MYO1D UGP2 TLE4 SMS CXCL5 SGO1 ECH1 USP12 DROSHA ZNF33A LPIN1 H3C6 PKDCC MT-CYB SCD BECN1 CDKN1B NBR1 HTATSF1 SOWAHB PDCL ZNF710 UBE2D2 H2BC5 RPL19 NAP1L1 ESCO2 TCEAL9 SDC1 ARL13B CTDSPL2 ARL6IP1 RFX2 BCL10 UBE2K GBP2 DSTN IDH2 SMOX ACAP2 GPR160 SPCS1 ATP5F1A CMPK1 HSD17B7 NREP HES6 POF1B SMC2 KLF11 AXIN1 RAPH1 ZMAT2 UGT1A1 H1-0 ERLIN1 MARCKSL1 RREB1 FER1L6 TSPAN8 RRM1 PPFIBP2 SEM1 AIMP1 NDUFS3 RRBP1 MT-ND4L NOMO3 PLXNB2 ATP5MK NFIB DUOXA2 RPL13 LPCAT4 LFNG SMARCA2 SLC16A1 FAU NUB1 PIGR MTIF3 FANCD2OS SDHD CDC42EP5 SPDEF LSM5 STARD10 SMIM14 MCM5 GABARAPL2 PIEZO2 WASF2 PGGT1B GCDH BMP4 GLUL CDH1 H3C12 GALNT6 AP4S1 RPL24 NQO1 SLC4A4 PLD1 RETREG1 TP53BP2 HNRNPF H2AC14 CEACAM5 SLC8A2 SLU7 SRSF2 PRIM2 MTMR10 SEC24D MYB SRSF5 ATXN2L CWC15 NUCB2 TXNIP ITM2C VCP RPL22 GTF3A H2AC19 CEACAM7 SPIN2B PCYT2 PPP1CB FGFR1OP2 SYPL1 TFF2 S100A6 WBP11 CDK2AP2 AKAP1 FAM111B PGRMC1 LSM14A KCNK1 MRPS28 NDRG1 CPD TM9SF3 CHCHD3 NR3C2 PSCA ASPH FAM13A RPS8 PUS7L SELENOS GRK2 MYO18A PDCL3 GOLGB1 PDIA4 DBF4 UGT1A8 SQLE CD68 HYOU1 TPT1 SPCS3 SNX6 DNAJC3 MMS22L CDH17 PLCB3 HMGCS1 SLC7A8 MUC5AC FGF9 GOLM1 H4C8 TPM2 H2BC12L DBI DIAPH3 MRAS MGST2 HYAL1 CDK2 FBXO32 THAP12 NEO1 SPOCK2 EIF2A NSA2 STK25 CHRNA5 LBHD1 CATSPERB CENPO SLC44A4 YY1 CITED2 GPX4 SMPD3 MSMO1 TM7SF2 KTN1 CHRNB1 PLEK2 GPS2 CALM3 RNF141 FAM3B AMACR SERF2 GFPT1 CA2 RAB27B TOX3 PGK1 PRC1 ATP2A3 UBE2D4 NHSL3 ST14 LIN37 REG4 MGST1 ALDH1A1 BZW1 DHRS4L2 PLCG2 VSIG2 SLCO4C1 AHNAK ARRB1 BCAS1 CYB5B SCP2 EIF2AK3 RPL10A MT-CO2 BDKRB2 SSU72 DMTN ANP32A TLE1 SMIM15 SYNPR RPL6 CALR ATP10B BAP1 IDH1 LY6E FCGBP GMNN KRTCAP2 TFF1 SLC4A2 ALDOA ADRA2A EML4 RIOK2 RSF1 RPL30 SMOC2 MPRIP RPN1 MAL2 RASSF7 C18orf21 CCDC186 SNRPD3 THRAP3 CLINT1 PPP1R35 CTSD PARD6B CARHSP1 ATP5PD ANLN FAM107B H3C3 MYO7B TCN2 TGFBR3 PLS1 BARD1 RBM34 EVA1B PPP1R7 HNRNPU BROX MLEC FAIM2 VKORC1 CDCA7 TRAIP CD63 FRY B3GALT5 BTG2 OAT ISG20 HOOK1 SPINK2 EPS8L2 BAG5 TBCA UCP2 TPP2 PIGW SLC44A2 COL17A1 TECR DLAT DUOX2 TCEAL8 FAM174B EBP SLC35B1 ARL1 LRRFIP2 FAM50A KCNE3 IFI27L2 RASSF6 CA4 CENPU PGAM5 HMGB3 BCLAF1 P4HB MCUR1 ANKFN1 DAPK1 SSR4 H3-3B RSL1D1 CPT1A C6orf136 MRPL17 FABP1 FRAT2 H4C6 DTX3L ATF7 H2BC18 PLP2 PARM1 SNAP23 RPL11 LYZ RHOU CENPC TMEM18 SEC61G SEC62 ZDHHC20 IRS1 NANS GOLPH3 CDC6 MT-ND3 RNASE4 STT3B PFKL ANP32B NR2F6 SHROOM1 FABP5 GULP1 DQX1 YWHAZ GMDS ANG COPG1 ACSL3 MACC1 RPL36AL CALM1 ARPC3 WIPI1 ZCCHC17 RRAGC SLC38A11 EPCAM NSF LTV1 BNIP3 SMC3 DDAH2 EPN1 MUC1 TAF5L ADD3 SH2B1 SLC38A4 WDR76 PMPCB AGPAT2 PLSCR4 STT3A ACADM CLPTM1 CLRN3 PDCD10 VAMP8 FUT2 SLC35A5 CYP51A1 SYF2 SDCBP2 GORASP2 RNF168 MEIS1 HELLS ZNF165 ERG28 GPHN OS9 RGL3 BRI3BP RPL23A POLR2A SRFBP1 H3C1 SPNS2 GALNT12 HMGB2 MSRB1 SAE1 H2BC15 PSAP RARRES2 IKZF2 HMGCR BPNT1 BCAP29 PRR15 HNRNPR RPS24 RASGEF1B FADS1 TMEM127 PPIA CNOT9 SEC11C PRELID3B ENO1 ELOVL6 CBLB RB1 RBM47 ZNF197 TMEM97 LMAN2 RAB3D ACAT2 USP15 CD81 GTF2H2C SLC25A1 ATPAF1 NCAPG CST3 GSTA1 KMT5B NEU1 MGAM2 ABCA7 CMC4 CADPS2 CHMP3 PIGT GCC2 RAB15 ZNF101 PDHB RAB37 TSPAN1 IGFBP5 CEP15 TM9SF1 PAIP2 FEN1 ORMDL3 MUCL3 RPS15A BPIFB1 RNASE6 PET117 CHAMP1 FADS2 AGR3 CLIC1 VWA5A UBALD2 CCNG2 MIS18BP1 SH3BGRL2 WEE1 CBX5 HIBCH LRRC19 SFN G6PC3 RAPGEF5 HSPA5 SLC9A2 TMEM219 SYNJ2BP-COX16 STX3 BNIP3L SYAP1 SLC45A4 CCDC32 IL18R1 B3GNT2 PODNL1 PTMA CYP3A5 SC5D RPS5 ZNF98 NRDC LMNB1 BAG1 HMGB1 EIF2AK1 RAB3B RRM2 MPC1 MUC13 GSDMA RANBP2 DTX4 CREB3L1 RPLP1 FAM3D HSF2 PROM1 H3C8 TRIP13 ANP32E PIH1D1 MACO1 TCN1 SPCS2 H4C3 GBP1 CYP2C19 APLP2 ARHGAP5 UQCRQ ACSS2 TMEM258 HNRNPDL HSD17B2 ETS2 IQGAP2 NOL4L PGRMC2 RAB11B INCENP EHHADH ICA1 SQSTM1 TSN H3C11 ZDHHC5 MRPS18B RAD54B PAPOLA TP53I11 BRD10 ID2 GNE APEX1 MT-ND4 CLSPN USP47 ZFPM1 ST13 EID1 LSS CYB5A COX5A

Column: mmc3.xlsx-Sheet1-Unnamed_6
Caption: down- or up-regulated in fetal and adult enteroids treated with DBZ (control versus DBZ; **Table S2**)  Table S2. Differential gene expression
Genes (1323): PLA2R1 IL18R1 CAPN13 PRDX3 ZNF229 PPIAP40 AHSA1 ISCA1 LRRC19 DAZAP2 SLC40A1 PIGR SGCB YWHAZ RPS13 KDELR2 MXD1 MUC5B MALL ARHGAP12 EZR MAN1A2 OTOP3 SLC35A3 MACO1 EXT1 RNF152 MATCAP2 ARHGDIG GLCE ROMO1 CD82 RAC1 RRAGC MYDGF TALDO1 KTN1 NT5C3A TCN1 TSPAN13 GOLM1 NHERF1 RNF186 HSD17B12 CLRN3 SPNS2 TSPAN8 NCK2 SYNJ2BP CGN SELENOF SUPV3L1 F2RL1 MAPK1IP1L RBM47 COX16 PNPLA2 VRK3 AKAP13 PPP6R3 PARP4 VPS26A CANX PLPP1 BAG1 GGT1 RAP2B OSBPL9 LIPA ENPP4 LCOR GSTA2 EBAG9 CLDN15 TSPAN3 IRF2BP2 SURF4 GNA11 PPP2R5C BCL2L15 MAPK1 TTC22 SH3BGRL2 AKR7L INAVA PRDX1 TESK2 AHNAK ARLN EDEM1 ATP5F1E PSEN1 SLC25A23 OSBPL8 SGK2 MAL2 GPI CBLB COL17A1 FDFT1 PLEC CCN4 ARHGAP21 ATP6V0C ARAP2 TFF2 RPRD2 ZNF217 POF1B CDC50B CD24 PDE4D LMAN1 ARFIP2 TRANK1 WLS NRAS PPCS SLC25A3 GSKIP P2RY2 GCNT1 TMED10 TMEM41B STAT3 TWF1 YIPF4 FUNDC1 ACSL1 FTH1 MACC1 MED28 ASPH FZD5 NFKBIZ PDIA6 KCNK5 TAOK3 GPRC5B SACK1B HARBI1 SPINT1 ANXA11 ELOB LETMD1 GFPT1 VPS26C RAB8A CLDN23 GALNT3 HPGD FUT2 APPL1 SLC9A2 SP1 SF3B1 PARD6B C17orf100 MGAM2 ELOVL7 ECHS1 NPNT ABI3BP ZNF148 ORMDL2 VCL TMEM45B LIPH PPA2 CDC42SE2 KCNJ3 MGAT2 FKBP1A DDX6 EIF4E3 SYTL2 MPC2 SPATS2L HIBADH TDRD7 ADI1 SULT1A3 RALGPS2 FOXO3 SOS1 CRYZ TAB2 SLC25A46 SMPD3 VPS4B ANO1 RTN3 PDIA3 SEC61G TMBIM6 TNFRSF21 MBOAT7 RHPN2 TXNDC16 SAMD9L NMT1 SLC39A14 INSIG1 FDX1 UBQLN2 SCOC CALR CMAS PTBP3 MAGT1 CCDC47 MYBPHL TNFRSF11A RPS6KA3 ALDOC TIMP2 ELOVL6 A1CF DYNLT1 CCNC KCTD9 MPZL3 KIAA1671 ATP8B1 SLC35F5 TMEM135 RASA4 GANC DST ALDH3A2 ZCRB1 UHMK1 APH1A SERTAD2 PGD CXCL5 RAB5IF B3GALT5 EIF4G2 PRKAA1 MLLT3 CCL20 SLC45A4 GSTK1 TSPAN12 MCU SLC37A1 SUCLG2 NOL3 SLC35D2 CCDC28A TMEM238L CES2 ABI1 GABARAP PPARGC1B MRPL13 ARPC1A H3-3B USP9X SDCBP2 ORAI3 PPP3CA CILK1 LRP10 LAPTM4A TMCC1 CDR2L SH3D19 TMEM59 FAM177B WASL NR0B2 SNX13 ESRP1 SMPD2 NCKAP1 RPN2 ARSD RPL10 CDC42EP5 ERBB2 KLHL27 FEM1C CDS1 NEK6 ITM2B NBDY GALNT4 ABLIM1 ATP2A3 SLC39A9 NMI NPIPA5 PCK1 STT3A SPTSSB RNPEP CMPK1 SLC29A3 ABRACL ADD3 ZNRF2 ZNF664 KRT8 OSTF1 TMEM14A ALG12 ELL MUCL3 DTYMK LPCAT3 BNIP3 TMEM63B STXBP4 NCOA4 BHLHA15 RPS21 TPM1 SGPP2 RAB18 AK1 PGAP4 ARPC2 LGALS3 TFG TVP23B HEBP1 ACOX1 AGR3 GMCL1 CLIC1 MYL12B UBR2 LAMTOR3 SLC44A3 ARMCX3 TST PPIB TMED5 STAT1 TM4SF1 PLCD3 DNAJB11 CUL3 HTATIP2 PRSS12 ATP6V1G1 ST14 ITGB4 CLASP1 GNS PGAM1 ARL6IP5 PCYOX1 PCDH1 RNF14 CDK19 SPTBN1 MTTP IFNAR1 RMC1 COPB1 MICAL2 TMEM185A ABITRAM CLDN4 RPS20 STN1 FLVCR1 BHLHE41 MTMR10 NUB1 RALB PRKCI NECTIN3 GNA13 STARD4 TMSB4X ABCB4 SAMD9 TMC5 ME1 LGALS9 SHC1 LRRC31 ADH5 KCNK1 SKP1 NME1-NME2 HSPA8 TMEM33 ARID3B TCP1 TMEM97 PSAP MED12 SLC6A8 BTNL8 RPSA2 KBTBD3 FAHD1 AMZ2 ANKFN1 BZW1 NPC2 TMT1B GPCPD1 TMEM181 PTGER2 NBEAL1 YPEL5 CREG1 ANKRD36C ZNF223 CORO2A CEACAM6 RAB6A SEC31A FRK PPP2R1A SPCS2 SPINT2 EPB41L4B FABP1 HBP1 KRT19 COA6 MTMR11 SENP2 ANO9 VAPA CAT NPIPB15 RAPGEF5 GUCY2C CCNDBP1 CYP2C19 CAMK2D IGFBP6 TMEM35B C2orf72 QSOX1 FBXO3 PPP1CB C11orf24 FAM227B ARF1 CEACAM5 DNAJC3 KLF2 UGT1A1 GPR108 ATP5F1A TTC3 SLC35D1 ITPK1 HMGCS2 DMXL1 ZBED6 WDR26 LIMA1 SLC2A9 MMADHC SYT13 LNPEP UFM1 TP53INP2 HDAC1 TAF6L GPA33 CALM1 ARCN1 ANKS4B PRRC1 ZFAND6 CRIM1 TXNRD1 NME7 LPIN1 NUDT12 TMT1A MYO1A ACSL4 RAB11A PLAC8 KRTCAP2 TIPARP GCNT3 TM7SF2 ITFG1 TFE3 BPNT1 SND1 P4HB LONP2 STX12 SLCO4C1 REG4 HADHB NDUFV2 MICU1 DRG1 SELENBP1 CMTM6 SLC30A7 TPT1 CD63 BROX LAD1 ATP2A2 EIF1 FAM3D PPP4R3B C5orf15 PAIP2 IBTK MBOAT2 OVCA2 HHLA2 GJB3 PRKACB PREPL ARPC3 CDC42BPA SLC30A1 CENPN ANXA4 RFLNA ZMPSTE24 CEP350 UBE2A SLC25A40 IFITM10 MUC1 TSHZ2 BCAS2 DBI PPP1CC CST3 SLC3A1 ARF4 LMO4 PPL SEC11C DHRS7 PLOD2 ADGRF1 BPNT2 SGMS2 RAMAC CD9 ERP44 ODR4 TPRG1L AK4 ACY1 CYP3A5 LIN37 DENND4C DSTN NQO1 CAB39 AKR1C3 UBR3 GOLM2 GCKR PSCA JUND ELOVL5 TAS2R46 MAP2K4 H3-3A ATP6V0B RPS15A FAM3B SPINK5 TAGLN DNAJB9 MMP28 ERMP1 UNK EFNB1 RPS27L TRIM36 NAF1 NRBF2 KIF17 SLC25A20 VTA1 MYO1D NAT1 PYROXD1 HNF4G MT-ND1 FTL CPM GULP1 SEC14L1 IDI1 KLF4 RETREG1 ABCB1 CMBL C6orf141 LCLAT1 FOXO1 NAT2 EFCAB14 SLC15A1 UTRN NAPRT SORL1 PRR15 FBXL3 NOSTRIN CEPT1 ARHGEF12 MAPK3 CDC50A CCDC88C LIN7C RAP1B IFNGR2 MBNL3 FBXO9 TRAM1 FXYD3 FGD4 ACAA2 ONECUT2 GRAMD2B CSTPP1 C1QTNF12 GALNT5 ACLY MUC13 KRT20 RCOR1 GRAMD1B B4GALT4 MGST3 SYPL1 SFXN5 MOGAT2 UGT2A3 SCP2 SEC61A1 TRIM5 ADAM9 CARMIL1 KIF13B MRPL9 ABHD2 NDUFB4 CNIH1 ACTR3 BICC1 SMIM30 SH3RF2 GPBP1 LY6E CCNG2 PLAAT4 SLC30A10 TNKS2 DCAF6 COX6B1 CTSS AKR1B10 MYRFL CIB2 MUC20 COXFA4L3 CCDC68 UBAP1 SC5D GSTO1 MYH7B SPDEF MRPS18A CEACAM1 SPCS3 CKLF-CMTM1 NPC1L1 GJB1 OST4 FMO5 CD58 GAPDH COPG1 NHERF4 SSR2 METTL15 ACSL3 DUOXA2 PLD1 IFIH1 ELF1 AP3S1 NANS TMEM50A EIF3M XPO4 ANXA5 S100A1 CD47 TRIM31 FNDC3A JTB SLC44A1 FDPS XDH KCTD14 FBXO7 GOLGA5 PI3 SLC33A1 KALRN UTP3 SHH AADAC MAN2A1 SSR3 ACAP3 RALY REEP5 RTN4 POLR2B VAMP3 CAPZA2 SLC7A8 KBTBD11 TMEM154 RPL18 SLC16A1 SNRPB2 MLPH NDUFB5 EIF2AK1 CYSTM1 USP25 DSG2 GBE1 ADAP1 LAMA2 SLC38A12 TAGLN2 MYORG TMEM256 ATXN10 MANSC1 NRG4 HSPA5 STS TSPAN1 SQLE FASN ARPP19 KLF3 BLVRB CFL1 C1orf210 TM9SF3 EID1 BTF3 DPYSL2 TSPAN31 SRP68 OPN3 VIL1 ELF3 SLAIN2 CACFD1 CYP51A1 PLXNB2 FAM13A TMEM214 MYZAP ATP5PB ABHD17C IFI16 HNRNPH2 UBR1 ABHD18 HMGCR TAF7 SPTLC3 RNF128 CNBP RAB8B MDM2 XYLT1 GTF2E2 TFRC MUC5AC BIRC2 NHSL3 GSTA1 CAPNS1 B4GALT1 SLCO2B1 LMBRD1 SMIM14 NFKBIA SNRK NIT1 PEDS1 HNF4A UBE2B ADGRG7 VDAC1 RNASE4 NSF CYP2C18 AP3B1 SKAP2 RPS10 EMP1 TMEM220 ETFA PTDSS1 CLINT1 KYAT3 EIF2AK3 PDK3 ARF6 MT-ND2 KRT18 PPP3CB VCP FARP2 RPL15 PFKFB2 PDCD4 SULT1C2 RHOF N4BP1 EFL1 SSR1 MAOA PRKAR2A HMGCS1 PDIA4 LACTB MEF2A LRRC1 SDCBP CLDN12 MIA3 TNFAIP2 RAC2 ANXA2 NUS1 ARFGEF2 ATP6V0A1 ZFP36L2 ZDHHC20 CDKN2B ATP5PD SLC6A20 FRY BKGD DSC2 IRF1 CYB5A NFXL1 RFFL MUC3A DEUP1 SS18L2 LHFPL2 CLSTN1 SLC50A1 UBC BLNK CDX1 CTSE SLC5A1 SERINC1 JUP APC TP53I11 TXNIP EDEM3 RESF1 EPN1 RAB11FIP1 DAP TFF3 FUCA1 COPB2 RIOK3 SMIM24 JOSD2 ACER2 SPTLC2 CD151 TSPYL1 MYL12A ALDH1A1 DDAH1 SLC22A3 RER1 PAFAH2 PGRMC2 IL1RN NELL2 ENO1 GBP2 SLC45A3 PERP ZMYND8 LGALS2 DIABLO LRRC28 CHIC2 MAPK6 HIGD1A LSS BCO1 TMEM87B SEC24A DKK1 COMMD6 CLCN3 COMMD3 ADH1C DPP4 API5 BCL10 ERG28 PDX1 ARL14 FOSL2 ADAM10 ASAH1 CLTC PARP12 TMEM150B UAP1 VNN1 RAB10 C1orf116 SNRNP200 SERPINB5 ERO1A LDLR RHOU RAB14 BMPER DUSP4 CDK2AP2 PITX1 STAM2 EMP2 NDUFC2 IHH NBR1 PDLIM5 ATG4A TNFSF10 S100A14 DIAPH1 VWA5A CYBRD1 COMTD1 EEF2 LMBRD2 NECAP1 NDUFB1 PIP5K1B NR2F6 TMEM126A TLR3 PSD3 STK39 COPA SUGT1 MGAM RDH10 RHBDL2 RPL10A EPCAM TM2D2 ALCAM RCAN1 ADAM28 NSL1 ZBTB44 OSTC ALDOA REV3L EIF4EBP2 ATXN7L3B CAST GBP3 CAPN8 MMUT CNOT11 UBQLN1 PPARG SLC9A1 PLEKHA1 OAS1 KIF16B ITGA2 SCD RAB2A CAPN1 INSC GALNT1 EIF4A2 SDR16C5 SMIM31 SPP2 ATL3 AGR2 SNX7 CHP1 ALG5 FADS2 GAN CHMP5 MUC17 SEC23B RAB1A CYP4F2 SAMD8 PDCD6IP ALDH1A3 GATA6 APLP1 SLC1A1 TJP2 EBP TSLIG3A CRACD STAU1 CD164 PRRG2 GHITM FLRT3 YIF1B SYT12 FBXW11 NYNRIN STARD10 CD46 PDZD11 DHRS11 MVD PAG1 PPP6C GPAT3 SLC10A7 UBE2H SRD5A3 LFNG HSD17B2 PPP4R1 C11orf86 RAB27B ATP1B1 NDUFC2-KCTD14 CTSD S100A6 ARRB1 NTN4 PTPRH SYNGR2 RAPH1 KLHDC3 SRP54 UGDH INSIG2 SCAF8 ACTG1 CHST4 CKMT1A EGLN3 BCAS1 B3GNT3 TOGARAM1 IL10RB CYP4F12 SLC35B3 TXNDC11 TPD52 NPIPB6 PPIP5K2 ATP10B CPD IQGAP2 DERL1 SETX GPD1L RPS29 ATP6V0E1 KRAS FGFBP1 TSC22D2 VSIG1 VASP CARD6 LBHD1 P4HA1 PKN2 GLG1 CDH17 PSMA3 TRAK1 UBL3 JAML XRCC4 GNAI1 SGSM3 BECN1 SRI PGRMC1 CREB3L2 PNRC1 SLC25A24 JAGN1 RAB5A SPINK1 TMCO1 OCLN TM4SF4 CYP2W1 RNF103 LSAMP TFF1 HAS3 B3GNT5 UBE2I ACO1 HSPA1B SFN RAP1GDS1 DNM2 EIF4B TM9SF2 MTERF1 ARMC5 SRP9 MOB4 SLK RP2 FA2H KDM2A MGST1 ATP5PO MBOAT1 COX7A2 CIB1 ALDH9A1 VSIG2 STYK1 ARPC5 UBE4A YIPF1 PTP4A2 NUP37 OCEL1 SCNN1A FHL2 TWSG1 PSMB5 TRIB2 TMBIM1 PRAP1 CASP7 CXADR CAPN2 HEBP2 TFPI SCAMP2 TLCD2 PSMD10 MPZL2 RBIS PCSK5 TAB3 GNAQ SMPDL3A ERGIC1 PLS1 GABARAPL2 MRPS6 RAB43 SERP1 B4GALT5 EXOC6B ZNF770 NFE2L2 LGALS3BP TMEM127 TOR1AIP2 ANKRD36 UNC93B1 KRCC1 ARHGDIA SLC41A2 MPZL1 CALB1 MARCKS UFC1 HLA-E ACSS2 SLPI LNX2 FAM135A ACE2 MCFD2 TOM1L1 PICALM PPM1A MKLN1 MSMO1 MGLL ZDHHC5 ZSWIM8 AP5M1 GALE ATP11B HS2ST1 LOXL4 MATN2 PRR15L TOB1 PRELID3B DAD1 AK3 SERINC2 B2M CA9 TTC39A CAPN5 MRPL50 DCUN1D2 ABCD3 SOWAHC GABPB2 CAPN12 TMEM131 CHMP2B ERN2 NEDD8-MDP1 ERBB3 CD68 BLOC1S2 FER1L6 ANKRD36B SPPL2A SEMA4G TMED7 FBP1 EGLN1 EMC2 VPS29 IFNGR1 TRIP11 MISP ANXA10 TAX1BP3 PIM1 DYNLL1 ALDH18A1 PDK1 TMEM9B RPL23 GDE1 FAM114A1 CDH1 NADK NET1 KLF5 LCN2 GMFB GNG10 OCIAD1 CAV2 LRRC66 SOCS6 TM6SF2 OLR1 SNX18 VWA3B SQOR TMOD3 CYP2B6 APAF1 RNF7 CYB5R3 GAL3ST1 CYP2C9 SLC4A4 UFL1 COX6A1 ADGRG6 MVP CUL5 TMEM70 CDC42 NDRG1 HEPH C1GALT1C1 DDX60L LGR4 CSNK1D UGT1A10 DAPK1 LGALS4 RAB3B PTGES3 ESYT2 GIPC2 TCN2 UBE2J1 PLPP6 CLDN18 TRIM2
